Gene lists read by software from the paper's tables and supplementary files (Rummagene). Names were converted to human gene symbols, whatever the organism studied; row order is not kept.

Genes (9): IL6, ITGAM, CXCL10, CCR5, PTPRC, TYROBP, ITGB2, TLR8, CD86
Column: main.nxml--Gene
Caption: using Cytoscape to determine the regulatory connections between TFs and DEGs (Fig. 7 ; **Table 4**)  Eight TFs with NES higher than 3 and targets more than 150STAT1SPIBNFKB1SPI1STAT5ARUNX1VENTXBATF

Genes (8): NFKB1, STAT1, VENTX, SPIB, SPI1, STAT5A, RUNX1, BATF
Column: main.nxml--Transcription_factor
Caption: using Cytoscape to determine the regulatory connections between TFs and DEGs (Fig. 7 ; **Table 4**)  Eight TFs with NES higher than 3 and targets more than 150STAT1SPIBNFKB1SPI1STAT5ARUNX1VENTXBATF

Genes (725): CD8A, CXXC4, SLC7A7, SLC22A4, CD209, LY6D, CCR2, CCNB1, CABCOCO1, HMOX1, EPHX1, IFIT3, FSD1L, TPX2, ALOX5AP, HAPLN3, ITGA4, APOL2, IL4I1, PPP4R4, SLAMF7, ISG15, ANOS1, STK33, ITGB7, TYMP, IRF7, OXTR, CARD16, IFIH1, HAS3, LRRC34, FCRL3, CD48, C1QA, RGS1, PLAAT4, PARP14, PLCB4, EML6, MELK, ERICH3, RNF213, SPAG17, FCGR3A, MNDA, EFCAB6, CA8, MSR1, THBS1, RUBCNL, SAMD3, SAMD9, SPATA4, LAMP3, C2, NWD1, OAS2, PTPN22, CAP2, CEACAM5, GPR171, PLEKHB1, SCGB1A1, CD2, CIMIP2B, HLA-DOA, CYS1, FLRT3, BEST4, TNFRSF17, C1orf141, ERICH5, CFAP100, DMRT3, ALDH3A2, ARMC3, ANKRD22, DEPDC1, APOE, CD68, CD14, TXLNB, BEND5, UBE2L6, IRF1, NSUN7, EPHA7, SIGLEC7, KIF21A, NTS, IFI27, SHANK2, FOLR2, GJB2, CDHR4, CLDN8, BHLHE41, OASL, CCDC190, KRT6B, AADAC, AGBL2, CIMIP1, ZBBX, CR1, RBM24, PLA2G2A, CCR7, FCGR2B, MS4A8, HLF, IFI35, PON3, GREM1, PTGFR, OLR1, PTAFR, HCST, MYO1F, RIGI, EVI2A, MS4A6A, TEKT1, CCL3, ERAP2, DYDC2, RADX, LILRA5, RSPH4A, CXCL11, SPEF2, TASL, FCGR1A, SERPINE1, SLITRK6, APOL4, SPATA18, LAIR1, SIGLEC12, CCL20, DNAH7, TEKT2, ZWINT, ITGAM, GBP2, COTL1, FMO5, MLF1, IL15RA, EFHB, KIF2C, ANKFN1, TAP1, IFITM1, SLITRK3, CD37, HCLS1, CYP26A1, DDX60, TTC29, GBP4, SH2D2A, CAPS2, CYP4B1, LRTOMT, C6, DRC12, IGSF6, CD74, AK9, CAPSL, DUOX2, DNAI4, SIGLEC1, IRF8, TMEM176B, CFAP47, CLEC12A, ALDH3B1, CFAP95, MTHFD2, COL6A5, CD84, IL1RN, HMMR, CCRL2, CYTIP, PILRA, FERMT3, CCNB2, IL10RA, UBE2C, MS4A4A, APOC1, FYB1, MCUB, SULT2B1, SCGB2A1, S100A12, DNAH9, HSPA6, CSF1R, PKIB, C1orf87, CD38, CFAP263, NDC80, CLEC10A, HLA-DMA, CD27, MX2, SASH3, SCIMP, SNTN, CXCL5, FYB2, CCDC30, CNTN1, CFAP70, PPP1R9A, FCN1, PCLAF, CDC20, IKZF1, STAB1, TIMP1, CLXN, TOGARAM2, DNAH10, CFAP90, CCNE2, GSTA1, MORN5, RNASE6, C1QC, CSF2RB, WDR38, TSGA10, CDHR3, ETV7, DTL, STAT4, SOCS1, HLA-F, DYNLT5, RGS18, AIF1, RYR3, LCK, CXCL10, BCL2L14, CMPK2, ARHGAP15, BATF2, ADH1C, IL32, BATF, BNIPL, DNAI7, BUB1, NLRC4, HLA-DRB1, PLEK, PDE4B, KCNJ16, PLAU, P2RY10, ASPM, CFAP206, CCL2, CNTD1, LRRC46, LRRC36, IGSF10, THEMIS2, XAF1, IFI6, TRAF3IP3, RNASE2, SLC23A1, ESCO2, IFI44L, CFAP43, ZMYND10, CASP1, KLK11, DNAI3, TYMS, BST2, CPVL, GIMAP4, IQCH, CD3D, CLC, SLCO4C1, SELE, NCF4, DAPL1, VSIG4, NPL, CIMAP3, SEMA5A, KIF23, SECTM1, DYNLRB2, DNAH2, CD300LF, NKG7, ALDH1L1, PLAUR, HCK, NLRC5, CKS2, TYROBP, IL7R, PI15, TEKT3, RASSF6, LCP2, SPOCK2, STOML3, PIERCE1, EVI2B, TF, ECRG4, IFI30, FPR3, CXCR6, CHRDL2, HLA-DRB5, C1orf162, TDO2, SPAG16, TNFSF13B, CFAP45, TMEM232, ZC2HC1C, MS4A7, SPRR1B, JCHAIN, WDFY4, RSPH1, LRRIQ1, ARHGAP9, C1QB, RIMS1, MLKL, CFAP53, CCDC78, C7orf57, LDLRAD1, GBP5, DRC1, ADAM19, SLITRK5, CHST9, CCL8, ITGB2, SERPINA1, CD86, CDNF, TNFAIP6, MMP9, IL6, SNX31, KRT6A, CCL18, PSME2, COXFA4L3, TTK, CEP55, DNAAF6, HAVCR2, TPPP3, SLC9C2, BMAL2, MMP10, LILRB1, ANKUB1, ECT2L, PRDM1, GSTA2, PTPRC, NUF2, SPMIP6, PLAG1, CFAP144, SERPINB4, CORO1A, NEXMIF, P2RY8, FAM81B, CCDC40, PARP9, CFAP61, FPR2, VCAM1, KIF20A, DNAH12, DYNC2H1, CYP24A1, SLC27A2, IL18BP, HLA-DMB, SRGN, SPAG6, ALOX5, DOC2B, KCNRG, SDS, APOBEC3B, AKAP14, HLA-DPB1, DUOXA2, TAGAP, CEMIP, PLA2G7, MAP3K19, EPPIN, DMRT2, SIGLEC10, CFAP91, CCL13, C16orf89, ARHGAP45, CFAP96, JAML, CFAP57, AIM2, CD52, CD163, CD300A, HLA-DPA1, DLGAP5, ENPP5, CATSPERD, BCAT1, S100A9, TTC6, RARRES1, FGFBP1, CCR1, CEP126, TSPAN19, CIBAR2, ASPHD2, LILRB2, FGR, CFAP126, MMP1, CCDC181, RSPH14, MZB1, GMFG, CCL11, CFAP107, SLC7A2, ODAD2, ICAM1, AOAH, CCR5, DNAI1, FBXO15, ADAMTS9, ARHGAP30, S100A8, HOATZ, GJA5, NUSAP1, ARMC2, LAP3, OAS1, MB, MRC1, SUSD4, APOL1, TNC, CENPW, SAMSN1, LAPTM5, PPIL6, NELL2, MUC13, MUC15, SLC44A5, CAPS, SAXO2, KCNJ1, DNAH6, SNX10, CTLA4, ST6GAL2, IFITM10, CDC6, MMP7, ADAMDEC1, EFHC2, DEGS2, FCER1G, KNL1, CYP2B6, CD53, MND1, AQP9, DNAAF1, MCEMP1, KLRD1, CFAP299, LCP1, PSMB9, STX11, CA2, TAP2, CCDC170, AQP4, IFIT1, ITGAL, CXCL13, BTN3A3, WARS1, ADGB, SAA1, LY86, BIRC5, FAM216B, FANK1, ESRRG, SLC31A2, MNS1, SPC25, FABP6, MS4A1, MKI67, TNFAIP2, CD69, FPR1, PLXNC1, MICB, CD72, HLA-DRB4, SPRR2A, KLHDC7B, CD1D, DOCK2, ADAMTS4, CCDC17, DNAH11, FFAR2, BUB1B, SH2D1A, PLEKHO1, NCAPG, FAM111B, CIMIP6, CFAP58, UHRF1, GBP1, WIPF1, PSMB8, PTGS2, SPAG8, MX1, CHI3L2, SERPINB9, KYNU, BTK, ADGRV1, SOCS3, GZMB, ODAD4, IDO1, DZANK1, PPARGC1A, LY96, PACRG, GCH1, RGS16, BBOX1, CFAP251, NETO2, PDCD1LG2, PIK3R5, RRM2, NBEA, IFI44, CXCR4, GPR18, RAC2, ITK, SPEF1, GZMH, DLEC1, MMP12, TACC3, CENPA, CCL5, GZMK, SLA, P2RY6, LONRF2, SCGB3A1, C1R, RSAD2, MACROD2, CST7, EPSTI1, NR3C2, FCGR3B, TFEC, CHI3L1, CXCL9, FASLG, CFAP221, ERBB4, GPR183, PPP1R42, GPR65, ROPN1L, DRC3, LGALS2, LRRC2, MPEG1, CCL19, C8orf34, P2RY14, ISG20, AK7, IRF4, CLEC7A, IL18RAP, SERPINB2, IL23A, CYBB, LAX1, P2RY13, RASGRP1, DNAH3, ADH6, ACSBG1, CFAP157, HERC6, SELL, OSBPL6, DAW1, SERPINA3, SAMD9L, CNGA4, IFIT2, NRXN3, PIK3AP1, PROS1, JAK3, PRF1, SPP1, APOL3, GRP, HOOK1, MMP13, KCNJ15, RP1, NCF2, ARX, EYA1, PPP1R36, IL1B, CFB, BCL2A1, DOCK10, SCNN1B, CSF2RA, DNAJB13, TLR8, IFNG, C11orf16, DNAH5, LAT2, HSD17B13, PLA1A, CWH43, IL20RA, GZMA, CD96, C6orf118, LGMN, CFAP210, CLEC4A, ADRB1, FGF14, HAS2, STOX1, HYDIN, SCO2, PAIP2B, APOL6, SLC26A4, ANLN, BTN3A2, VWA3B, CLEC4E, CYP2F1, THEMIS, TBC1D10C, NFE2L3, ARFGEF3, THY1, PBK, LAG3, CYP2J2, DUSP5, STAT1, DNAAF3, TOP2A, C3AR1, NNMT, APBB1IP, LILRB4, SULT1E1, CFAP52, RCSD1, CCDC81, SRPX2, SLAMF8, PRC1, HLA-DQA1
Column: mmc1.xlsx-Sheet1-Table_S1_The_DEGs_of_GSE125004

Paper: PMC7417178
